Paper: PMC11783726
Source: Rummagene, which extracts columns of genes from supplementary tables. Genes are given as human symbols even where the study used another organism, and not in the table's order.

Column: 12967_2024_6040_MOESM1_ESM.docx-2-Ensembl_ID
Genes (336): FKBP3 NDUFA1 BCL2A1 NSD1 COX7A2L WIPF1 SF3B5 ZCRB1 LDHA RPL21 ADNP RPL7 SEC11A RPS15A SUB1 TRIP4 NDUFS5 DDX6 UBXN11 EIF2S2 MRPL47 ZNF217 SPEN PDPK1 GIGYF2 RPS3A MYL12B MYL6 SNRK KMT2D IRS2 DNAJC8 RPSA CETN3 JAK1 PARK7 CWC15 ATP5MF RPS21 EMSY COX7C HSBP1 LSM1 RPS4Y1 HELZ POMP EP300 MRPL15 DERL2 RPL27 YY1 RPL31 UBL5 TMSB10 CWC27 COXFA4 HIKESHI EEF1A1 DNTTIP2 RPF1 ZZEF1 TRMT10C RPS14 COMMD6 DBI TET3 METAP2 MSL2 FRG1 TCEAL8 RPL41 USP22 MRPL48 ATP5MJ DNAJA1 RPS27A HSP90AA1 TSC22D3 PSMA4 DPM1 STX8 FOXJ3 RAB11FIP1 RPL9 MISFA SUCLA2 ATP5F1C ARID2 VPS25 COA6 SOD1 CD52 KMT2C GTF2A2 RPS27 TBCB PPIA LSM3 GTF3A RPL35 ARV1 CISD1 LARP4B ATP5ME MIDEAS NCOA6 ATF4 TOMM7 POLE4 GIMAP7 TPT1 RSL24D1 BTG1 MRPS33 SEC11C WDR82 TSLIG1 GTF2B RPL11 ANXA1 FAU SSR2 STK4 TMA7 ZCCHC17 RPL36AL RPS18 RNF7 NUP153 JARID2 PCNA HINT1 ATP6V1E1 RPS7 SNRPB2 DICER1 PRDX1 RPS29 NUP98 ZC3H15 PFDN1 PHF3 ELF1 NCOA2 RTRAF ELOC TCF20 CBL SF3B6 PFDN5 LRRC75A UQCRQ AIF1 TIMM17B ENSA PHF5A PFDN2 RPS11 RPS3 SUMO1 SRP14 RPS25 TMEM60 UQCR10 IFT20 TBCA SH3D19 MRPL51 PSMB6 VPS29 MRPL20 RARS2 CD48 TATDN1 EAF2 SNRPD2 RPS6 RPL6 RALGAPB CREBBP SIN3A XYLT1 ARL6IP5 KLF3 RPL26 RMND5A CHCHD1 ATP6V1G1 MRPL11 RPS24 COX7A2 PAK2 EIF3E PDCD10 VPS13B MRPL58 SSB UPF3B MAGOH TPRKB IL23A RPL35A KLF9 METTL5 RPL24 COX4I1 ASH1L B2M S100A8 ATP5MG RPL23 SNF8 UBE2N RPL32 MYL5 FAM120A SNX2 KIT VAMP8 CCDC12 CHCHD2 RELL1 RPL13A TNRC6B AK6 HIPK1 RPL27A FOXN3 TAF1 TNKS ZFP36L2 SUCLG1 CLEC2B COMMD8 SMCR8 PFDN4 LARP7 ATXN1L ERH PHF2 UFC1 IGBP1 SNRPD1 ZNF32 RPL39 ATP5PO DPY30 MED13L GDF9 DRG1 EEF1B2 ILF2 PAIP1 SMURF1 CRKL HAX1 MDH1 BATF MRPL40 PRDM2 EEF1D PCMT1 MRPL3 UBE2E1 INCENP CIAO2B RWDD1 MRPL13 RPL30 SEC24B DNAJC7 MTMR1 KAT6A TMCO1 CSTA RPL34 RARS1 COX7B RBMX2 CDK19 PIN4 MECP2 UQCRB MRPL39 PSMC2 HERC1 RPL5 C18orf21 GTF2F2 NDUFA5 RAN NDUFB3 ATP5PD NDUFA6 CIAO2A RPLP0 C2orf76 WASHC3 SS18L2 PPA1 CCDC73 UQCRH RAPGEF2 DYNC1I2 TIMM17A TXNDC9 CASS4 THYN1 DPH5 NDUFB4 VDAC3 RPS20 PSMB1 PMPCB NIFK POLR2K MAML1 NDUFB7 PSMB4 ATP5PB TRAPPC10 PSMD14 SNRPE SETD1B BRK1 NUDCD2 COX6C RPS8 KLF13 FLI1 ARPC3 SMIM26 ABCG1 ANAPC15 BICRAL CCT2

Column: 12967_2024_6040_MOESM1_ESM.docx-4-Gene
Genes (37): TUSC1 ADPRH PFN4 LRRC3 SEL1L2 TMEM63A WDR38 FLVCR1 APOBEC3B AKAP10 TOP3B KHK SLC41A3 MPV17 DCAF12 ATP11C CHAF1B ANKAR CERS6 NCAPD3 PANK3 RAPGEF3 ECT2 C5orf34 CHD4 CLIP3 CDSN RUMY2 ACAT2 HCN1 MAP2K1 NRBP2 ADCY2 JPH4 POLR3C WNT5B CUL7
